Source: Rummagene, which extracts columns of genes from supplementary tables. Genes are given as human symbols even where the study used another organism, and not in the table's order.

Genes (5): KDM1A, KDM6A, NSD2, PAXIP1, SMYD1
Column: v1.xml-Table_1-Modifier

Paper: PMC4451103
